Paper: PMC5828664
Gene lists read by software from the paper's tables and supplementary files (Rummagene). Names were converted to human gene symbols, whatever the organism studied; row order is not kept.

Column: elife-31977-fig4-data2.xlsx-Sheet1-locus
Caption: (b) overlap with an enriched regulatory state within the FGWAS T2D joint-model (Figure 4D, **Figure 4—source data 2**)  Information for variants overlapping a genomic annotation included in the FGWAS T2D-joint model.For each variant that overlaps a genomic annotation included in FGWAS T2D-joint model the following information is provided: rsID; FGWAS PPA; T2D GWAS P-value; FGWAS segment number; T2D locus name; tested for allelic imbalance (Yes/No). If available, the following eQTL information from Varshney et al. (2017) is shown as well: eQTL allele1 (effector), eQTL allele 2, eQTL q-value, eQTL effect and eQTL gene
Genes (28): THADA, MACF1, TLE1, PROX1, KLHL42, WFS1, CMIP, C2CD4A, JAZF1, ANK1, FTO, ZMIZ1, SPRY2, CABP1, IGF2BP2, HSF1, BCAR1, GLP2R, KCNJ11, CRHR2, HSD17B12, ADCY5, KCNQ1, TCF7L2, IRS1, DGKB, BCL11A, SLC30A8

Column: elife-31977-fig4-data2.xlsx-Sheet1-eQTL_gene
Genes (9): NKX6-3, KLHL42, STARD10, ADCY5, C2CD4B, IGF2BP2, CAMK1D, PLEKHA1, HSD17B12
